Paper: PMC6212423
Source: Rummagene, which extracts columns of genes from supplementary tables. Genes are given as human symbols even where the study used another organism, and not in the table's order.

Column: 41598_2018_34255_MOESM1_ESM.docx-2-Gene_abbreviation
Caption: The efficiency of transfection was controlled with western blot and qPCR (see Supplementary Figs **S1**)  Supplementary information
Genes (51): ALPL, AOX1, ATF2, CREBBP, DNMT1, DNMT3A, DNMT3B, EP300, ESR1, ESR2, GPER1, HAT1, HDAC1, HDAC10, HDAC11, HDAC2, HDAC3, HDAC4, HDAC5, HDAC6, HDAC7, HDAC8, HDAC9, KAT2A, KAT2B, KAT5, KAT6A, KAT7, KAT8, KMT2D, LRP5, MBD1, MBD2, MBD3, MBD4, MECP2, NCOA1, NCOA3, SIRT1, SIRT2, SIRT3, SIRT4, SIRT5, SIRT6, SIRT7, SOST, TNFRSF11A, TNFRSF11B, TNFSF11, VEGFA, ZBTB33

Column: 41598_2018_34255_MOESM1_ESM.docx-3-Gene
Caption: The efficiency of transfection was controlled with western blot and qPCR (see Supplementary Figs **S1**)  Supplementary information
Genes (21): AOX1, AXIN2, DNMT3A, ESR1, ESR2, GAPDH, GPER1, HAT1, HDAC6, HDAC7, HDAC9, KAT5, KAT6B, KAT8, MBD1, RPLP0, SIRT1, SIRT6, TNFRSF11B, TNFSF11, VEGFA
